Paper: PMC4810391
Source: Rummagene, which extracts columns of genes from supplementary tables. Genes are given as human symbols even where the study used another organism, and not in the table's order.

Column: jpm-06-00012.nxml--Gene
Caption: genes with the poorest coverage metrics included many with high prevalence and clinical relevance (**Table 2**)  Top 20 Poorly Covered Genes with Clinical Relevance. Clinical relevance is defined as having at least five Pathogenic or Likely pathogenic variants in ClinVar reported in the gene by submitting laboratories or working groupsSTRCADAMTSL2CYP21A2ARXMECP2GJB1ABCD1EMDG6PDGATA1AVPR2EDASLC16A2FLNAEBPRPGRTAZIDSFGD1GPR143
Genes (19): ABCD1, ADAMTSL2, ARX, AVPR2, CYP21A2, EBP, EDA, EMD, FGD1, FLNA, G6PD, GATA1, GJB1, GPR143, IDS, MECP2, RPGR, SLC16A2, STRC
